Gene lists read by software from the paper's tables and supplementary files (Rummagene). Names were converted to human gene symbols, whatever the organism studied; row order is not kept.

Genes (8): AGTR1 CCL2 CCL5 FOXP3 IL10 IL17A IL2 IL6
Column: v1.xml-Table_2-Renal_mRNA

Paper: PMC4133294
